Paper: PMC8208690
Gene lists read by software from the paper's tables and supplementary files (Rummagene). Names were converted to human gene symbols, whatever the organism studied; row order is not kept.

Column: cdr-4-163.nxml--Genes_affected
Genes (6): SETD2, NDRG1, CHD4, OCLN, ERBB2, BRCA1
